Paper: PMC11829514 (part 2 of 4)
Source: Rummagene, which extracts columns of genes from supplementary tables. Genes are given as human symbols even where the study used another organism, and not in the table's order.

Column: 13195_2025_1694_MOESM1_ESM.xlsx-Table_S2-Unnamed_20; 13195_2025_1694_MOESM1_ESM.xlsx-Table_S4-Unnamed_20; 13195_2025_1694_MOESM1_ESM.xlsx-Table_S5-Unnamed_20
Genes (2021): TUBA8 ATAD3B BPIFB4 UBAC1 KIR3DS1 RETN FBXW2 USP18 RASGRP3 HIF1A SIAH2 SLPI EIF4E2 KIR3DL2 CTSL UBE3D MAP3K14 PSMB7 PLCG1 ELOB NFKBIE DTX4 PIK3R1 CSK FBXO7 P2RX1 TRIM71 TNFSF4 SELL LAT UBA7 UBE2S TTR PSMD1 H3C15 VAPA PPIE IGF2R INPPL1 KIF20A VEGFA ORM1 CD68 PTEN UBE2D1 MGAM UBE2L3 CPB2 TREML1 CDC23 CUL5 CUL7 IL37 PTX3 NCF4 TUBB8 TNFRSF1A ICAM3 YES1 MEF2A UBE2J2 CYBB CRK NUP153 PTK2B IL7R PSMC6 CEBPD MEF2C DSP BCL6 AGA PDE12 H3C12 CYSTM1 NKIRAS1 IKBIP ORMDL3 VAV2 NAPRT H3C4 SEM1 HNRNPF SNAP29 GOLGA7 NUP85 TRIM11 IL20RB DIAPH1 CCL22 ART1 PLD2 MAPK11 ATP6V1A POMC CRLF1 PSMC2 CNTF PLD4 TNFRSF25 IL22 CSF1R RIGI MOSPD2 NPC2 CCL19 DEFA5 NLRC5 IL27RA SFTPD UBE3C ALAD UBE2E1 TRIM8 HLA-E IL9 PSMB11 GBP4 PILRB ERAP1 FBXO30 IL3 IL5RA LNX1 NUP93 STAT5B EEA1 LCP1 KPNA2 PRG2 CD300LB SEC61A2 PSTPIP1 NUP42 SLA NCF1 AIP TNFSF12 POLR3K MAPK1 CD300A CSF1 PIK3C3 DOCK1 FCGR1A KPNA1 HSPA1A NLRP1 TIFA PRKACB MEFV LRR1 IFNGR2 F13A1 KIF4A DSN1 UBE2V1 RAET1E LY96 MAPKAP1 HERC6 MAP3K1 BRWD1 GLIPR1 HSPA8 FBXL15 RNF14 MASP2 CD4 NHLRC3 MMP8 ECSIT ACLY ULBP3 MYC CD55 CD81 PYCARD AKT2 TRIM39 RNF125 SQSTM1 PLA2G2A CYB5R3 ATP6V0B ITPR1 CLEC4G COPB1 POLR1D HMOX1 IL17C CAPZA2 PAFAH1B2 CANT1 PSME2 ADAM10 DDX3X TUBA3E PTGS2 SRC IRF1 CAP1 LAMP1 CLEC10A TOM1 HP IL17A MLEC HERC4 NUP210 MUC20 ATP7A ACTG1 DCTN2 IKBKG MAPKAPK3 SMURF2 POLR2K SDC1 DEFB132 BIRC3 SLA2 MAP2K1 MEX3C SUMO1 CASP3 ASAH1 TXNDC5 CLEC4C IL13 FBXO6 MUCL1 IRS2 MMP3 CD177 POLR3G AOC1 CPNE3 HLA-DRA LTBR TNFRSF9 IL17RC CD209 ARIH2 COL17A1 WWP1 IL1RAPL1 HLA-DRB4 HRAS DSG1 SKP1 CD300LF ATP6V1G1 EEF2 ABL2 MUC4 TNF CFI TUBB2B PSMC3 TAP1 HLA-DMB IL2RG MSN ULBP1 PRSS3 HLA-DOB NDN TRIM36 DERA LNPEP MMP9 OAS3 LMO7 HLA-G GAA TNFRSF11B CDC16 ABCE1 HSP90B1 NBEAL2 IL1R1 TAPBP TNFAIP3 PDZD11 IFNAR2 DCTN6 PTPN23 SMURF1 NCR3LG1 ARSA PLA2G6 ACTB ANXA2 SLAMF6 IRAK3 ADAM8 EDA2R GPR75-ASB3 CREG1 EGR1 CRISPLD2 CHGA CXADR JUNB CARD9 PSME3 HERC5 FGB IL12RB2 NOS3 SUGT1 MRC1 B2M NUP188 RNF6 PIK3R4 DCTN5 DEFB107A KLC1 ANAPC5 IP6K2 ICAM5 PTPN4 UBE2D4 MTAP TRIM38 RAB31 WASF1 DYNC1LI2 PRKN BTN3A2 STXBP2 LY86 RAP1A CTSF RANBP2 GSN CSF3 SOCS6 NOS1 PSMD8 SVIP GZMM IFNA7 RAPGEF4 FBXO40 TRIM26 TCP1 VAMP8 P2RX7 IL2 PSMD6 A1BG PPP3CA RNF126 TRIM32 PIK3CD HLA-DPA1 CCT8 CD47 UNC13D RNF19B CTNNB1 CPN1 ATG14 KLC2 UBE2F DYNLL2 RNF41 TBC1D10C PRTN3 STAT5A TRAT1 DEFB131A IRF7 CYFIP1 MNDA B4GALT1 PTPN5 STX3 CD59 EDA CPPED1 CD28 TXLNA NFAM1 PSMB8 TRIM31 IL18 H3C6 VAT1 H3C1 TUBA1A DCTN3 CPN2 MUC19 UBE2O EIF4E3 BRK1 FOLR3 UBE2G1 ASB7 ASB16 GYG1 SLC2A3 TNFRSF13B ASB15 MAPKAPK2 NEU1 CD207 ASB14 CASP10 LILRB2 PPP2R5B IL20 GMFG CD8A ACAA1 HBB CSH1 FBXO41 ITGB1 VAMP2 CD226 PAK3 FCGR3A NUP37 PRKCD PSMA1 ACP3 MAP2K6 ITGAV ANAPC4 ORAI2 DEFB104A CASP8 PRDX6 STAT2 IRF9 DEFB105A FCER2 TGFB1 AP1S2 ARPC1B STIM1 PSMB10 HLA-DQB2 TNFRSF6B HNRNPDL PPP2CA PIK3R2 RNASEL KIF18A MYLIP BLNK OAS2 HLA-DRB5 CARD11 IMPDH1 KIF3A DEFB113 CHIT1 C1S NPDC1 PTPRN2 PTPN18 TICAM1 IL31RA RLIM OLR1 RAB44 MAP3K3 AP2A1 FPR1 DEFB107B CFHR4 PTPN13 IST1 UBE2N GBP1 MALT1 CALM3 PDCD1LG2 MRC2 DEFB116 GH2 KPNA5 RAB5B DUSP7 DEGS1 HLA-B SEC24A RAP1B EIF4A2 MUC7 ATP8B4 WASF2 TREML2 GLB1 LAT2 PIAS1 VAMP7 SEC61A1 CRCP KLRB1 IL32 PSMB4 CBL PRR5 FCGR3B IRF8 FBXO31 SMAD7 LCN2 ICAM1 INPP5D CD101 PRSS2 TNFRSF14 SNAP25 PPM1B POLR3E SPTAN1 PYGL UBE2B CTSD FUCA1 RNASE7 CD40 DEFB108B PDCD1 IL6ST GLMN TRIM14 DEFB106B CAPZA1 TRPC1 PTPRJ ISG15 PSMB5 COLEC12 ICAM2 CCL5 IL18R1 IFNG CEACAM8 CCR6 ZEB1 TUBAL3 DNM3 PSMA7 PPP2R5D CD27 KIF2A PRLR ORAI1 AGL FBXO22 TIMP1 HERC3 IL12RB1 IL25 ARPC1A ATP6V1H MMP2 HSPA5 TP53 TNFSF15 TEC PTPN12 PML DEFB110 POLR3F OSBPL1A CD93 H3C3 ARMC8 JAK1 POLR3C MUC16 ALPK1 CRACR2A PRG3 SOCS5 IRAK1 DSC1 SYK KLRC1 UBE2W HGF DEFB114 NUP107 PIN1 HAVCR2 LILRB1 CLEC12A CLEC5A XRCC5 FASLG DAPP1 KIR3DL1 PCBP2 BCAP31 CCT2 C1QA CA1 MAP2K3 TCN1 RHOA DDX41 GLA TRIM37 CCL20 LPCAT1 SOD1 COL1A1 CDH1 HTN1 IL15 LONRF1 PEDS1-UBE2V1 PIGR RBX1 SURF4 PKP1 SNRPA1 DTX3L REG3G RNF111 ASB3 IKBKB NLRP3 S100B IFI35 TRIM48 PFKL NEDD4 SIGLEC9 XAF1 IRAK4 DYNLL1 FBXO21 VCP IRF5 BCL2L1 SERPINB6 CFH ACTR1B TRIM22 PPBP SPTBN2 CTLA4 PSMD7 FLG2 BTBD6 VAV3 CLEC4D GH1 KIF3B AGER DHX9 MUC21 TXNIP HACE1 DEFB4A IRS1 ABI2 RAB24 NFATC2 UBE2G2 HCK CDC26 CASP9 DEFB136 AP1M2 RAB14 DYNC1I2 HUWE1 MT2A PTPRB UBE2R2 RHOG DYNLT1 BPIFA2 FBXL8 NCSTN MICA KLHL11 BOLA2 RPS6KA5 FBXW4 CLTA FBXW11 QPCT GAN GRN GBP6 CCL3L3 NCKIPSD BTNL8 CD180 FRMPD3 DEFB106A MMP1 KRAS AP1S1 NOS2 PPP2R5E AP1S3 IFNA14 ELMO1 ABL1 PTAFR IL1RN TRAIP MIF IFNA2 CD3E FBXO15 FBXL12 SRP14 CD300E YWHAB GM2A MAPK13 RNF144B FBXL5 TNFRSF1B VAMP3 ATP6V0E1 VAV1 MUC5B EIF4E KPNB1 PSME1 CEACAM1 C5AR2 CTSO SIGLEC7 NUP205 CYFIP2 C4B CLEC2D ATP6V1D ACTR2 IFI27 ATP6V1G2 CDKN1B TALDO1 ARSB RELB BTLA SEC31A NCAM1 STX4 PIANP ATP6AP2 IRF2 TRIM17 CALML5 LOC102725035 RPS6KA2 HECTD2 LPO AMPD3 TAB3 SOS1 ASB6 MAPK14 KLC4 LIMK1 TLR9 RASGRP2 CST3 DEFB4B DYNC1I1 DEFB129 FYB1 TNFSF9 DEFA6 KLHL2 SIKE1 ZAP70 ITGA4 RAP2B MAOA TNFSF11 LRSAM1 PIK3CA TRAF6 TLR3 KLC3 ATP6V0A1 C5AR1 BRI3 AZU1 TUBB RNF138 POLR3D CD86 CASP4 SPSB1 PSMC5 UBA5 LTA POLR3B TNFAIP6 IL2RA TRIM4 IL1B IRF4 IL18RAP LAMTOR1 SPSB4 DYNC1H1 PRCP PJA2 S100P LTA4H MYD88 CSF2RB RNF123 ZBTB16 SNAP23 DZIP3 TAB1 SDCBP STK10 LCK CCR5 WSB1 CLEC4A PSMD4 IL22RA2 SIRPB1 DHX36 GNLY FPR2 LYZ UBE2L6 CLEC2B CEACAM6 CLEC6A UBE2K LGMN PKM OLFM4 TREX1 STUB1 WASL UBA52 ENPP4 TREM2 CCL4L1 DEFB126 LGALS3 MID1 PAK1 CMTM6 ARL8A THEM4 PYGB CD34 LCP2 MAPK3 NUP98 NCR2 C8B NUP160 SEC24B IFNA17 STAT3 CDC42 PDPK1 KIR2DS5 PLAUR NFATC3 DNM1 ATF1 OSM ITCH AP1M1 CD14 ITGB5 RCHY1 TARM1 DEFB121 CFHR3 FBXO2 KEAP1 COTL1 EIF4A1 IL21R ASB10 ATP6V0A2 TRIM10 JUN SEMG1 IFNL1 NOD1 MRE11 NLRP4 RNF19A FSCN1 UBE2V2 FADD SAA1 SEC13 HSPA6 NLRX1 BTRC HEBP2 FBXL16 VCAM1 BATF ATOX1 BTN2A1 ATP8A1 DEFB130A IL33R ABI1 FBXW12 RORC HERC2 SAMHD1 FLNA NUP43 CUL3 FBXO32 IFNA21 MYO10 DEFB123 MYH2 SH3RF1 MUC15 IFNA10 KBTBD6 FBXW10 AP2S1 CRP TXK APRT HLA-C LILRA3 TICAM2 VCL CD79B IL20RA MX2 NANOG NFKB2 KLHL21 RPS6KA3 TUBA4A LILRA5 FTL ATP6V0E2 IQGAP1 MLST8 RNF217 CAMP CD70 ANAPC7 OPRD1 TMEM63A PRKCSH NPEPPS DCD IL1RAP LIF HSPA1B NCR3 PGLYRP1 STAT4 PSMD13 NFKBIA HLA-DPB1 RILP CTSG NCR1 EVL C8A YWHAZ TRIB3 IL3RA DGAT1 C9 ASB13 FTH1 ALDOA CTSE MASP1 PRKCQ TRIM29 TNFSF12-TNFSF13 C8G IFITM3 SERPINA3 SH3GL2 EBI3 JAK3 LAIR1 CD1C PGM1 KLHL3 EIF2AK2 ASB9 BIN2 MGST1 TNFRSF8 H3C14 PSMD3 BTK NLRC4 KLRK1 C7 RAP1GAP ANAPC10 ATP11B TRAPPC1 CRTAM APAF1 VRK3 IL11RA IFNB1 ATP6V1E2 ATG12 PGAM1 NCK1 SKP2 UBE3A DEFB1 RNF135 HVCN1 DET1 CD300C PSMA2 ADGRE3 FCN2 SIGLEC1 OSCAR COLEC10 TLR1 RAB5C SERPINB3 ARHGAP45 ELMO2 RAB37 KIR2DL3 RAF1 LRRC14 TLR2 CTSA DOCK2 YPEL5 CFHR5 C1QC ORM2 GRB2 PSMA8 IL36A HMOX2 CRISP3 TLR5 SMAD3 XDH WIPF2 TAP2 C2 NUP58 MAP2K7 EIF4G3 ITLN1 TOLLIP LILRB5 TNFRSF12A TNFSF13 CD36 MUC6 BPIFA1 BECN1 SIPA1 POLR3A PAG1 LTN1 CXCL2 GPR84 MAP3K7 AP2A2 FBXL4 IL34 TOMM70 WIPF3 RNF220 UBE2Q2 IRF6 SIGLEC6 SHC1 FABP5 ZNRF1 CTSS KIR2DS2 CD8B DUSP3 GGH SH2D1A FBXW9 RICTOR RAG2 PAK2 TRIM35 UBR1 CNPY3 ATG5 APEH STING1 IL4R FBXL19 UBE2E3 IFNA16 BIRC2 PDXK STOM FBXO44 BPI RIPK1 PNP GPI DEFB127 FUCA2 RPS27A ADAM17 AP1B1 TRIM46 BTN3A3 PSMA6 CFL1 C4BPB LILRA4 FZR1 ERAP2 KRT1 ADGRG3 HRNR DNAJC3 IL6R FN1 TMT1A IFNA8 TRIM68 ARG1 KIR2DL4 RNASE8 CR1 NFKBIB ADA2 TRIP12 HTN3 CTSC S100A7 AP2M1 KLRC4-KLRK1 ATP11A SIGIRR DCAF1 PSMA3 RPS6KA1 UBE2E2 RAB27A CALM2 NCF2 ATP6V0C CASP1 LAMA5 CSF2RA IL1A PTPN20 FBXW7 CIITA POLR2L CD200 MICB PSMF1 IL13RA2 ADGRE5 FBXW8 SOCS2 MGRN1 GCA UNC93B1 PGLYRP2 TSLP GSTO1 PLEKHO2 DEFA1 TRIM69 RNF130 PTPN11 PSMD11 TMBIM1 ISG20 BPIFB2 CAPN1 DEFA3 ELK1 NDC1 DBNL HLA-DQA2 H3C2 CFHR1 UBE2J1 ANO6 DEFB128 POLR2E SFTPA2 EIF4G2 SLC44A2 KIF4B H3C7 IL21 CDC20 TNFRSF18 FBXL22 IRAG2 C3AR1 CD63 ARPC2 FCER1A RAE1 COMMD3 NEDD4L MBL2 IFNL2 ASB18 CFB MAP2K4 CKAP4 DNASE1L1 TNFSF13B BTN3A1 FBXO11 ATP6V0D2 ANAPC2 POLR2F TNIP2 HSP90AB1 CUL2 GSDME DEFB130B ASB1 CISH CALM1 TNFRSF13C HCST IQGAP2 OAS1 IL9R S100A11 DNM2 MUC1 IL17RE CD33 FGL2 MIB2 TRIM21 KLHL22 C1R BPIFB6 BCL10 MS4A3 CD74 COL2A1 TRIM5 IL23A MVP RAB3A IRF3 IFI6 AKT1 ITGAX CLCF1 ITK CD40LG FCGR2B LRRC41 CNN2 KIF3C USP14 ERP44 MAPK7 HSPA9 BST1 RBCK1 VNN1 PSMD2 CAMK2G SERPINB1 SEC61B PLAC8 CNTFR MUC12 TMEM179B CENPE N4BP1 WAS TUBB1 MX1 KLHL42 PPL FRK NKIRAS2 HERC1 SLC15A4 HLA-A DEFB104B AAAS HECW2 GNS IL17RA BTNL9 SLC11A1 HSP90AA1 ITGAL IFNLR1 KIF26A GSTP1 PRKCE PECAM1 S100A7A PTK2 NFATC1 MTOR TLR6 ATP6V1F RNF7 ASB5 DEFB115 ACTR3 BTN1A1 IFIT1 CD160 DEFB135 ATP6V1C2 CD19 IL12B RSAD2 NFKB1 MME UBE2Q1 CLU AIM2 KIF5A HECTD3 LBP OASL GSTA2 GHR PSMB6 ATP6V1B2 CRKL RAC2 MUC3A SCAMP1 CEACAM3 C6orf120 ASB17 PVR CD46 CAMK2A PPP3CB CEP290 MAVS SIRPA ITPR2 PRKDC CLEC4E AP2B1 CPNE1 C1orf35 ACTR1A COMMD9 POLR2H MYO9B STBD1 TLR10 KLHL25 MAN2B1 FGA POLR3GL C3 SERPINB10 PILRA CXCR1 MAPK9 CD79A C4A KIF11 CHI3L1 KLRF1 DHX58 UBOX5 UBR2 PLD1 RHOF ABCA13 MAPK8 CBLB FGG POU2F1 POM121 CAB39 LILRA1 PJA1 IFNA4 PRKG1 RBSN DUSP6 AAMP EDAR TIMP2 ASB11 IFIH1 BCL2 IL17F RASGRP4 DEFB134 GATA3 UNKL RNF115 PADI2 S100A1 TANK GHDC DEFB124 MCEMP1 PSMD14 RNASE2 TUBB6 KLHL5 KLHL20 PPP2R1B FOXO1 MYO5A CCL3L1 RNASE3 SOD2 CSF3R TRAF3 PPIA TRIM3 IL11 IFNGR1 PTPN2 SEC23A TYK2 PPP3R1 CTSZ FCN3 CDC34 DEFB103B SH2B1 FBXO27 RAPGEF3 TREML4 FYN LAG3 EPPIN IFNA6 TUBB3 TMED7-TICAM2 FBXL20 TLR7 SEC22B FLNB NLRC3 WASF3 IL15RA ASB2 RASGRP1 NUP50 CD247 TSPAN14 IL1R2 TLR8 KLHL41 ARF1 CTSH CD53 IL13RA1 BPIFB1 MUC17 FCGR2A CCNF SERPINA1 KCNAB2 IL16 CXCL8 NF2 H3C10 IL36R IL17RB UBE2M CD80 C4BPA DOK3 IFNA5 BST2 CAND1 PLAU AGPAT2 DEFB105B ENAH PPP2CB CYLD CCL11 BAIAP2 GAB2 FLT3 CCR2 TRIM25 TBK1 SOCS3 TUBB4A ITGB7 UBE2D3 BLK ICAM4 MS4A2 GRAP2 HNRNPA2B1 HLA-DQA1 QSOX1 NOD2 ILF2 RIPK2 NUP54 PANX1 S100A9 COL1A2 PELI1 NRAS IL27 VHL PSMD5 RAG1 CD58 TREM1 RPLP0 AHSG SIGLEC5 SEC24C TUBA3D IL18BP IL4 TAX1BP1 DDOST COL3A1 CTSV KIF22 EIF4A3 ALOX15 KIF2C DEFA1B CDC50A TRIM56 ARPC3 CBLL2 IFNA13 DYNC1LI1 IDH1 PELI2 PSME4 SP100 LYN SLC2A5 CD1D TNFSF18 PIM1 CD300LD KIF2B KPNA7 KCMF1 GBP7 ATP6V0D1 ATF2 TNFRSF11A DCTN4 RELA CXCR2 IFITM1 GDI2 MADCAM1 LIFR IL2RB KLHL13 IL36G RNF4 NIT2 RIPK3 BTN2A2 CSF2 ALDOC CREB1 PGLYRP4 ANXA1 PLCG2 SOCS1 PIK3R3 RNF216 IFIT2 BIRC5 CCND1 IL38 PROS1 PTPN14 DEFB118 ASB12 UBE2H IRAK2 TAB2 VPS35L IL36B UBE2A UBR4 JAK2 NUP62 ANPEP HGSNAT RAP2C HLA-DRB3 KIF5B ATP6V0A4 HECTD1 AP1G1 VASP PLD3 CRLF2 OTUD5 FBXO10 TRPM2 OSTF1 HLA-DOA FBXL13 LGALS9 DUSP4 FGF2 SARM1 IL10RA BLMH KBTBD8 UBE2C CD99 CHUK EIF4G1 GBP3 DCTN1 AKT3 ATP6V1G3 NCKAP1L LMNB1 APOB MUC5AC PSMD9 SIGLEC12 CXCL10 PDCD4 KIF15 POLR3H RNF213 IFITM2 P4HB FAF2 STX1A CYBA GALNS IFI16 TIRAP CTSK MYH9 CCR1 S100A8 S100A12 PA2G4 FBXL3 SEH1L STAT1 H3C11 RHOU RAB7A TRIM63 GBP2 TRAF2 IKBKE NUP133 PTPN6 CSNK2B MAPK10 IL36RN KLRC2 NUP155 CHRNB4 PTPN1 STAT6 TLR4 TCIRG1 PDIA3 SIGLEC8 IL7 PPP2R5A S1PR1 LAMP2 CD3D CAPZA3 JUP PIK3CB CREBBP SLC27A2 EPX CCL4 PTPN7 CGAS LILRB4 KIR2DL2 KPNA4 IL10RB FBXO4 SIAH1 KIFAP3 FOS H3C8 RACGAP1 REG3A CASP2 ICOS MYO1C C4B_2 PRKACA MAGT1 ATP6V1E1 PRDX4 PSMB1 ARPC5 ADAR CCL3 KIR2DL1 BOLA2B CR2 KBTBD7 UFL1 SH3KBP1 ASB4 JAML DPP7 SEC61G DEFB103A PGM2 PTPRC HLA-DQB1 SIGLEC15 IL12A LILRB3 NECTIN2 ELOC CDK13 CD300LG NCKAP1 CANX GRB10 F2 GBP5 IL26 NME1-NME2 MCL1 RAB6A EP300 OSMR SMARCA4 TUBB4B CD1B PSMB9 C6 TPR IL22RA1 BTBD1 CD274 TRIM41 RBBP6 PRKCB PTGES2 IL5 FBXO9 PSMB3 MPO PPP2R1A CSTB CTF1 ROCK1 NUP35 FBXL14 C5 ATG7 GSDMD UBA6 DEFB119 UBB ASB8 RNASE6 C1QB VTN MAP3K8 PSMC4 LILRA2 ANAPC1 RNASET2 IL33 SIGLEC10 PSMA4 STK11IP AREL1 UBA3 SIGLEC11 RAPGEF1 CD44 IFNAR1 ZNRF2 PSMB2 LAMTOR3 SPSB2 UBE2D2 ALOX5 IFNL3 CDA CAMK2B PSMD10 KLRG1 IMPDH2 PIK3AP1 CFHR2 TRIM45 MANBA CCL2 COLEC11 CFP ANAPC11 PTPRZ1 IL19 ARHGAP9 PITPNA ACTR10 WIPF1 RAB3D IL23R UBE2Z TWIST1 CDKN1A PTPN9 SLAMF7 KIF23 KCTD7 IFI30 TNFSF14 TNFSF8 NUP214 LOC107987462 LEAP2 VIM SEC24D RALA TRIM2 CD1A TRIM62 IFIT5 SH2D1B APP CLEC7A LRG1 LTF TRIM9 TYROBP ZBP1 FCAR IL10 CXCL1 TRAF7 ITGB2 IL31 KBTBD13 PRL DNAJC5 PSMA5 CAPZB HLA-F IFIT3 TRIM6 PSMC1 CAT THOP1 DNAJC13 EPPIN-WFDC6 CD3G SH2B3 HLA-DRB1 BCL2L11 LRRFIP1 CD22 TNFRSF4 MAPK12 CDC27 FCN1 PTPN22 MMP25 RNF25 IL24 TUBA3C H3C13 FKBP1A NFASC REL SERPING1 UBC UBE2U AHCYL1 RAB9B TXN ELANE RNF182 TNFRSF17 LTB SFTPA1 EDARADD PSMD12 PGRMC1 KPNA3 SERPINB2 ARPC4 ALDH3B1 MKRN1 PGLYRP3 PLPP4 ITGAM HPSE SOS2 UBA1 EEF1A1 TRIM34 UBE3B TKFC FCER1G CFD CD96 PSAP OPRM1 PPP2R5C SLCO4C1 TPP2 RORA UBE4A TUBA1B FGR KIR2DS1 CALR LAIR2 FBXL7 ICOSLG RAC1 PDAP1 FBXW5 HEXB ANAPC13 NUP88 SOX2 SIGLEC14 ARIH1 TMC6 IL6 PLPP5 SERPINB12 KCTD6 FLT3LG CTSB KLHL9 MUC13 GUSB ATP6V1B1 TUBA1C NDUFC2 LAMTOR2 ITPR3 TRIM50 SYNGR1 RAP1GAP2 PSEN1 HK3 PI3 RAB10 RNF114 RNF34 CLTC KIR2DS4 RAB18 TUBB2A CAMK2D PELI3 FBXO17 NME2 POLR1C CUL1 HMGB1 PRKACG CD200R1 RAB4B FOXO3 ATP6V1C1 XRCC6 SAR1B DEFA4 KLRD1 DEFB125 IFNA1 BTNL2

Column: 13195_2025_1694_MOESM1_ESM.xlsx-Table_S3-Unnamed_1; 13195_2025_1694_MOESM1_ESM.xlsx-Table_S5-Unnamed_22
Genes (95): PDE1A GABRA1 TAS2R30 PDE1C KCNJ2 TAS2R60 TAS2R40 P2RX3 KCNK5 ASIC2 TAS2R5 TAS2R13 CACNA1A CALHM1 TAS2R9 HTR3E HTR1E P2RY1 TAS2R45 ADCY8 P2RY4 OTOP1 TAS2R46 GNG13 ENTPD2 GABBR1 HTR3C SCNN1D GABRA4 TAS2R20 GNAT3 PRKACA HTR1B GABRA2 TAS2R19 PKD1L3 CHRM3 TAS2R31 PLCB2 P2RX2 SCN2A GABRA5 SCNN1G TAS1R3 TAS2R41 GABRA6 TAS2R16 SCNN1A PDE1B TRPM4 PRKACB ITPR3 PKD2L1 HTR1A TAS2R43 TAS2R4 SCN3A ADCY4 TRPM5 PLCB1 TAS2R50 TAS2R8 SCN1B HTR3D HCN4 CALHM3 TAS2R3 TAS2R10 SCN9A PLCB4 SCN2B TAS2R39 TAS2R1 TAS2R42 TAS2R7 GRM4 HTR1D HTR3A GABBR2 TAS2R14 ADCY6 HTR3B GRM1 SCN4B PLCB3 GABRA3 HTR1F TAS1R2 SCNN1B GNB3 TAS2R38 GNB1 TAS1R1 PRKACG CACNA1C

Column: 13195_2025_1694_MOESM1_ESM.xlsx-Table_S3-Unnamed_2
Genes (386): MT-ND5 NAE1 BAD GSK3B CHRM1 NDUFB3 WNT16 SDHD MME FZD3 ATG13 PIK3R1 DKK1 NDUFB6 CASP12 CALML5 RB1CC1 UQCRC2 SLC39A9 TUBB8 COX7A2L MAPK3 BACE1 PSMC6 SLC25A6 COX7A1 ADAM10 COX8C MAP2K1 SFRP4 APBB1 PLCB3 CAPN1 NDUFS2 WIPI1 MAPK8 PPP3CC WNT3 TUBA4A APH1B ITPR2 NDUFB2 APP PSMA2 UQCRFS1 INS UQCR11 WNT9A DKK2 CSNK2A3 NDUFA6 CSNK1A1L CHRM3 FRAT2 PSMD13 UQCRC1 MAPK10 UQCRHL IL1B ATP5MC2 COX4I1 TUBB3 SLC39A8 INSR WNT5A IDE NDUFAB1 APH1A ATG2A WNT4 PSMD4 GRIN2C COX6B1 PSMB5 ATP5F1A HRAS VDAC1 PIK3CB ATP5PF NDUFA5 WNT5B PLCB1 ATP5PB PPID LRP6 PSENEN FZD4 NDUFA13 IL6 ATG2B COX7B BRAF TUBAL3 NDUFC1 PSMC2 VDAC2 SLC39A7 ATP2A3 TUBA1B WNT3A RYR3 PSMA7 ATP5MC3 PIK3CD NOX4 NOS1 IRS1 EIF2S1 CSNK2A2 CYBB HSD17B10 AXIN1 FADD NDUFA3 CALML3 NDUFC2 COX8A SLC39A11 PSMC1 PPP3CA AKT3 CHUK LRP5 IRS4 MAPK9 ATP5F1D MAP2K7 NDUFS3 MAPT DKK4 GRIN2A NDUFV1 MT-ND4 AMBRA1 TNFRSF1A MAP3K5 FZD2 CSF1 NRBF2 NDUFB1 NDUFA10 PSMA1 TUBA1C ATP5PD CALML6 NDUFV2 WNT11 MT-ND4L XBP1 SLC39A3 FZD10 VDAC3 PSMD14 ATP5F1E ATP2A2 CASP3 WIPI2 BECN1 CALML4 PSEN2 ATF4 SLC39A12 NOS2 PPIF WNT10A TUBA3C PIK3CA PIK3R3 MAPK1 FZD5 COX5A EIF2AK2 AXIN2 CASP8 GRIN1 UQCRH CYCS IRS2 IL1A NCSTN BACE2 APC NDUFA12 PSMB2 NDUFA11 WNT9B BID FAS TUBB4A AGER ULK1 RTN4 KLC1 ATG101 ITPR3 WNT2 COX7C CTNNB1 MT-ND1 ATP5PO ITPR1 SLC11A2 NDUFB5 SLC39A5 GRM5 SLC39A10 WNT6 FZD6 SLC39A6 CYC1 NDUFB8 PIK3R2 COXFA4 COX7B2 MT-CO2 CACNA1D COX7A2 PSMA3 CHRNA7 PSMC5 RTN3 NDUFS8 COX6C KLC4 MT-CO3 PSMD9 UQCRQ LRP1 COX5B WNT8B CALM2 SLC25A4 COXFA4L2 SLC39A2 COX6A2 MT-ND6 MT-CYB PSMD12 WNT10B NDUFA9 PSMB6 APAF1 COX6A1 AKT2 DDIT3 CSNK1A1 TNF WNT1 CSNK2A1 PSMD2 NDUFA7 GPR83 FRAT1 TUBA8 EIF2AK3 KIF5C PTGS2 GRIN2B PSEN1 SDHB NDUFS6 SDHA KLC3 KLC2 TPTEP2-CSNK1E FZD7 PSMD11 MT-ND2 ATF6 PPP3CB KIF5A CACNA1S CSNK2B CDK5R1 NDUFS1 NDUFS5 PSMD1 APOE NDUFS4 MT-CO1 NDUFB10 PLCB2 PPP3R1 ATP5MC1 AKT1 RAF1 DVL2 KIF5B KRAS PSMB4 IKBKG UQCR10 SEM1 TUBB2B PSMB1 GNAQ ATP5F1B ADRM1 CALM3 PSMD8 ARAF PSMC4 COX6B2 SDHC CACNA1F SLC39A4 TRAF2 ADAM17 TUBB ULK2 ERN1 TUBB6 GRIN2D WNT7A TUBB2A NDUFB4 MCU BECN2 WNT8A MAP2K2 WNT2B ATP2A1 NDUFA8 CASP7 TUBA1A WNT7B NDUFB11 NDUFB7 NDUFA1 PPP3R2 DVL3 MTOR SLC25A31 PSMD6 MT-ND3 PSMA8 PSMA6 FZD9 ATP5F1C TUBA3E PSMB7 TUBB1 DVL1 NDUFB9 SLC25A5 UQCRB IKBKB MT-ATP6 SLC39A13 PSMC3 PSMD3 FZD8 GAPDH CHRM5 SNCA NFKB1 ATG14 CASP9 PSMA4 NDUFS7 TUBA3D NDUFA2 TUBB4B COX4I2 CDK5 MT-ATP8 CSNK1E NDUFV3 PIK3R4 APC2 PSMA5 NRAS PIK3C3 NDUFC2-KCTD14 LPL SLC39A14 SLC39A1 CALM1 NOX1 PSMB3 PLCB4 PSMD7 RELA FZD1 CACNA1C CAPN2

Column: 13195_2025_1694_MOESM1_ESM.xlsx-Table_S3-Unnamed_5; 13195_2025_1694_MOESM1_ESM.xlsx-Table_S5-Unnamed_23
Genes (186): ARAF H2AC14 GNB3 MAPK1 H2BK1 GNG5 DRD1 H4C11 MAOA SOS2 GNB2 HDAC5 H4C12 CREB5 H2BC14 H4C1 CREB3L1 CREB3L4 GNG3 H2BC12L H2BC10 ATF6B CALM1 MAOB PKIA GNG11 GRIN2A SLC29A3 HDAC10 GNG12 SHC1 BRAF H3C8 H3-3B GNAO1 PPP1R1B H2BC21 GNG2 H2BC11 BDNF H2AC1 PRKACA HDAC4 DDC GNG8 H3-4 GNB4 H2BC12 H2BC17 HDAC11 H4C16 MAPK3 GNGT1 H2AX CALML5 NPY H4C13 PPP1CC H2AC13 H2AJ HDAC8 H2AC7 H2BC15 CREB3L2 TH H2BC5 GNAI3 H2AC8 H2AC16 GRIN2D H3C6 ATF4 H3C11 HDAC7 CALM2 NTRK2 ADCY5 H2BC13 PPP1CB GNAS CALML6 H4C3 H2BC3 HRAS SHC4 SLC29A1 H4C14 H2AC21 H2BC26 H2AC17 H2AC25 H2BC7 CREB3 H4C9 H2AB3 H3C12 H2BW1 SLC29A2 H2AC15 CAMKK2 H2AC20 PDYN H3C15 H2AC12 H3C7 GNB5 GRIN3A H2BC1 H3-3A SHC3 H3C2 CALML3 H2AC18 H4C6 KRAS H2AC11 GRIN1 H2BC4 GNG13 H2BC9 GRB2 DRD2 GNG7 CRH H2BC8 H2AZ1 ADORA2B HDAC9 ATF2 H3C13 MACROH2A2 GNB1 H2AC19 H2AB1 HDAC6 CAMKK1 H2BW2 MACROH2A1 GNG4 SOS1 GNGT2 SLC6A3 SHC2 SLC18A1 H2AB2 HDAC2 H2AC6 H4C15 MAP2K1 H3C3 GRIN2B H4C5 HAT1 PPP1CA CREB3L3 CALML4 H3-5 RAF1 H4C8 HDAC3 H2BC18 GNAI2 H4C4 H3C1 GNAI1 H2BC6 H4C2 H3C4 SLC18A2 H2AC4 GNG10 HDAC1 GRIN3B CALM3 PRKACG CAMK4 NRAS H3C14 H2AZ2 CREB1 ADORA2A PRKACB H3C10 H4C7 GRIN2C FOSB

Column: 13195_2025_1694_MOESM1_ESM.xlsx-Table_S3-Unnamed_8; 13195_2025_1694_MOESM1_ESM.xlsx-Table_S5-Unnamed_24
Genes (218): ADCY7 VEGFD RASGRP2 P2RY1 RAC3 PRKCG KITLG ITGAL GRIN1 ID1 PRKACB GNAI2 MAGI1 FGF21 PFN1 CALM2 NRAS MAPK13 ENAH LPAR3 MAPK12 INSR CALML6 EVL BRAF PDGFRA FGF7 PDGFD FPR1 CTNNB1 PRKCZ VAV3 CDH1 PLCB1 FGFR4 FGF2 PRKG1 TLN2 KRIT1 SKAP1 FGF18 ITGB3 GNAQ ADCY5 PRKCA ADCY9 VAV1 LPAR4 ANGPT4 EFNA5 RAP1GAP FYB1 RALB FARP2 ARAP3 RHOA CALM1 MAP2K6 PRKD2 PLCG1 FGF17 PDGFRB YWHAB SIPA1L1 FGF20 FGF9 ACTG1 MAPK1 MAPK14 CNR1 HGF DRD2 KIT ITGAM VEGFC NGFR ADCY2 ADORA2A RASGRP3 LPAR1 DOCK4 RALGDS PFN2 PARD6B CSF1 PIK3CB TLN1 ADCY1 ITGB2 AKT3 FGF22 PRKACA FGF6 VEGFB LCP2 FGF23 FGF8 ITGB1 FGFR3 RGS14 PFN4 FGF3 PDGFA EFNA2 LPAR5 IGF1 YWHAZ FGF10 AFDN MAP2K3 F2R PRKACG EFNA4 RAPGEF4 RAPGEF1 GNAI3 MAPK3 NGF CDC42 KRAS PIK3R2 PLCB4 RAPGEF3 PARD6G FGFR2 APBB1IP PFN3 RAP1A TEK PGF RALA VAV2 FLT1 FGF16 RAP1GAP2 FGF1 ITGA2B ADCY3 MAGI2 PRKD3 GNAO1 AKT1 SRC ADCY8 GRIN2B MAP2K2 FGF19 PDGFC HRAS CTNND1 THBS1 MAGI3 CALM3 TIAM1 MET BCAR1 GNAI1 LAT LPAR2 EGF MRAS GNAS PIK3R1 ANGPT1 F2RL3 FGF4 FGFR1 PIK3R3 KDR PIK3CA IGF1R RAPGEF2 RAC1 PRKD1 ANGPT2 PARD3 PLCB3 FGF5 EGFR RAC2 VASP SIPA1L3 MAPK11 PLCB2 MAP2K1 ADCY4 RRAS PRKCB CALML4 PLCE1 INS PRKCI PARD6A CRKL CSF1R VEGFA SIPA1L2 PIK3CD EFNA1 RASGRP1 ADCY6 GRIN2A SIPA1 CALML3 EFNA3 FLT4 ACTB CALML5 EPHA2 RAP1B RASSF5 CRK RAPGEF6 RAF1 ADORA2B PDGFB RAPGEF5 AKT2

Column: 13195_2025_1694_MOESM1_ESM.xlsx-Table_S3-Unnamed_9; 13195_2025_1694_MOESM1_ESM.xlsx-Table_S5-Unnamed_25
Genes (88): TUBA3C ADCY2 PRKCB ADCY9 GNAI1 DRD2 TUBB2A MAP3K2 PDGFRB PDGFB MAPK7 ITPR3 GJD2 CDK1 GNA11 PLCB4 TUBA3E MAPK3 KRAS PRKACG ADCY8 TUBB2B SOS2 PLCB3 PRKACB PRKACA TUBB4B PDGFC GRB2 ADCY7 TUBB3 MAP2K1 PRKG1 GRM5 PRKCG TUBB CSNK1D TJP1 MAP2K2 MAPK1 ADCY4 TUBB1 PLCB1 ADCY1 MAP2K5 TUBA4A EGFR ADRB1 GRM1 TUBA1B TUBB8 GNAQ RAF1 ITPR2 TUBA3D GUCY1A2 GNAI2 SOS1 SRC HTR2A EGF PDGFRA GUCY1A1 DRD1 LPAR1 ADCY5 HTR2B PRKG2 PDGFA GUCY1B1 GNAI3 TUBB6 TUBA8 ADCY6 GNAS ADCY3 HTR2C NRAS TUBB4A HRAS TUBA1C ITPR1 TUBA1A PDGFD GJA1 PRKCA TUBAL3 PLCB2

Column: 13195_2025_1694_MOESM1_ESM.xlsx-Table_S3-Unnamed_11; 13195_2025_1694_MOESM1_ESM.xlsx-Table_S5-Unnamed_26
Genes (76): PLTP RXRB EHHADH CYP7A1 CPT1B ACSL1 AQP7B PLIN1 OLR1 LPL ANGPTL4 PPARA ACOX2 HMGCS1 CPT1C ME3 SCD SLC27A1 FABP6 FABP2 GK CYP4A11 PCK2 ACSL5 SCP2 ACOX3 SLC27A2 PPARD ACSBG1 SLC27A5 PLIN4 ACSL4 CYP27A1 FABP5 HMGCS2 FABP3 CPT1A SCD5 ACAA1 ACSBG2 UBC UCP1 APOA5 APOA1 SORBS1 ME1 RXRG CD36 FABP7 DBI CPT2 PLIN2 ILK PCK1 PPARG ACSL3 MMP1 CYP8B1 FABP4 GK2 ACADM ACOX1 ACADL APOA2 RXRA FADS2 APOC3 NR1H3 ADIPOQ AQP7 PLIN5 SLC27A4 PDPK1 FABP1 SLC27A6 ACSL6

Column: 13195_2025_1694_MOESM1_ESM.xlsx-Table_S3-Unnamed_13; 13195_2025_1694_MOESM1_ESM.xlsx-Table_S5-Unnamed_27
Genes (31): IL13 IL9 HLA-DRB1 TNF CCL11 HLA-DPB1 HLA-DRA IL10 HLA-DPA1 IL5 HLA-DQA1 HLA-DOA FCER1A PRG2 HLA-DRB5 EPX CD40LG IL4 HLA-DRB4 HLA-DMA HLA-DQA2 HLA-DMB IGH HLA-DRB3 CD40 HLA-DQB1 IL3 RNASE3 HLA-DOB MS4A2 FCER1G

Column: 13195_2025_1694_MOESM1_ESM.xlsx-Table_S3-Unnamed_14; 13195_2025_1694_MOESM1_ESM.xlsx-Table_S5-Unnamed_28
Genes (43): IL12B CD80 IFNG HLA-DQA1 IL12A GZMB HLA-DRA HLA-DRB3 HSPD1 PTPRN HLA-DMA GAD1 HLA-DRB1 LTA HLA-DQB1 ICA1 FAS IL1B HLA-DOB HLA-A HLA-DQA2 HLA-C HLA-E CD28 HLA-DMB GAD2 IL2 FASLG HLA-DPA1 HLA-G IL1A HLA-DRB5 HLA-DPB1 TNF HLA-DRB4 HLA-B CD86 CPE PTPRN2 PRF1 INS HLA-F HLA-DOA

Column: 13195_2025_1694_MOESM1_ESM.xlsx-Table_S3-Unnamed_15; 13195_2025_1694_MOESM1_ESM.xlsx-Table_S5-Unnamed_29
Genes (92): DLL1 RBPJ IFNGR2 IL5 NFATC2 FOS HLA-DMA STAT6 LAT IL12RB1 PRKCQ JAG1 MAPK9 IKBKG IL12A IL13 NFKB1 JAK1 MAPK1 IL2RA STAT5B RELA NFKBIE NOTCH1 ZAP70 TYK2 DLL3 IL4 IL12RB2 NOTCH2 NOTCH3 HLA-DQA2 HLA-DRB4 MAML2 MAF HLA-DRB3 PPP3CB PPP3R2 NFATC1 CHUK STAT1 RUNX3 HLA-DPA1 PPP3CC CD247 IL2RB DLL4 MAML1 IL4R TBX21 GATA3 HLA-DOA NFKBIA CD4 JAG2 IFNG STAT4 STAT5A MAPK11 LCK MAPK8 HLA-DMB IL2 MAML3 IFNGR1 HLA-DOB PLCG1 MAPK14 CD3E PPP3CA HLA-DQB1 HLA-DRB5 IL12B MAPK3 JUN IKBKB IL2RG PPP3R1 RBPJL CD3D NFATC3 MAPK12 HLA-DRA HLA-DPB1 HLA-DRB1 JAK2 MAPK13 NFKBIB HLA-DQA1 JAK3 MAPK10 CD3G

Column: 13195_2025_1694_MOESM1_ESM.xlsx-Table_S3-Unnamed_16; 13195_2025_1694_MOESM1_ESM.xlsx-Table_S5-Unnamed_30
Genes (95): C1R KRT36 HLA-DQA2 C4A KRT13 C1S KRT19 CFH KRT26 KRT34 KRT37 KRT15 HLA-DPA1 ITGAL MASP2 FCGR2C CAMP FCGR2B C1QB MBL2 DEFB103A KRT38 SELP DEFA4 DEFB1 HLA-DOA KRT9 DEFA5 KRT20 DEFA6 KRT14 DEFA3 C1QA HLA-DRB5 HLA-DRB4 KRT35 HLA-DRB1 IL10 CFI HLA-DQB1 FPR1 FGG DEFB4B DEFA1 KRT23 DEFB4A HLA-DOB HLA-DRA KRT39 HLA-DPB1 KRT33B HLA-DMA FPR2 FCGR2A KRT25 ITGAM C5AR1 KRT24 KRT18 PTAFR FPR3 HLA-DRB3 HLA-DMB C5 IGH CFB CFD KRT33A C1QC ITGB2 KRT17 PLG FCGR1A C4B KRT40 KRT28 DSG1 KRT10 DEFA1B DEFB103B KRT16 HLA-DQA1 KRT32 ICAM1 KRT27 MASP1 KRT31 FCAR C3AR1 SELPLG FCGR3A C2 FCGR3B C3 KRT12

Column: 13195_2025_1694_MOESM1_ESM.xlsx-Table_S3-Unnamed_17; 13195_2025_1694_MOESM1_ESM.xlsx-Table_S5-Unnamed_31
Genes (198): JAK2 IL12A CALML5 IRAK2 TIRAP ITGAM RFX5 CYCS CREBBP FADD UBA52 GSK3A FCGR3A KSR1 CEBPG TGFB1 PGK1 RAB5C SFPQ AKT2 CR1 AKT3 BAD JAK1 CD209 HLA-DMB CTSD HLA-DPA1 FCGR2A HSPA9 MAPK3 IGH IFNG SPHK2 IFNA4 PLK3 ATP6V0B LBP LAMP1 TNF RAB7A CTSG FCGR1A ITGB2 UBB IL10RA IL12B RAB5B IFNA14 ATP6V1H MAPK9 IFNA21 MAPK8 ATP6V0A4 LAMP2 IFNB1 CASP8 TGFB2 RAB5A IL23A ARHGEF12 IFNA1 PPP3CC CLEC4M NFYB HLA-DRB5 RNF213 IFNA5 SPHK1 RFXAP KPNA1 IFNGR1 KPNB1 IL1A CALML3 HLA-DRB1 ATP6V0D1 NOS2 MAPK12 HLA-DPB1 NOD2 IFNA7 HLA-DRA CAMK2B CAMK2A HLA-DOB CASP9 TLR4 IFNA2 CASP3 TGFB3 HSPD1 MAPK13 IFNA8 IFNA13 DUSP16 RHOA TLR1 RAF1 AKT1 LTF MYD88 BAX ENO1 ATP6V0D2 LSP1 FCGR2B BID CIITA APAF1 IRAK1 CASP10 CALM2 TRADD PIK3C3 CARD9 TLR6 PPP3R2 TRAF6 ATP6V0A1 IRAK4 C3 ATP6V0A2 RIPK2 SYK TRIM27 HLA-DMA IFNA17 RFXANK CALM3 ATP6V0C NFYA PPP3R1 VDR CALM1 RELA TNFRSF1A ATP6AP1 CORO1A CYP27B1 HGS CREB1 IFNA6 FCGR2C FCGR3B CAMP HLA-DRB4 HLA-DQB1 HLA-DRB3 BCL2 IL10 CEBPB IFNA16 CAMK2D CALML6 TLR9 BCL10 TCIRG1 IFNA10 IL10RB PLA2R1 HLA-DOA B2M MRC1 MAPK10 CTSS CALML4 MAPK14 VPS33B CLEC4E CLEC7A ITGAX EP300 EEA1 MAPK1 HLA-DQA2 IL18 MALT1 IL6 IL1B STAT1 SRC HLA-DQA1 NFKB1 UBC NFYC CD14 IFNGR2 FCER1G CAMK2G MRC2 RPS27A PPP3CB CR1L MAPK11 TLR2 PPP3CA CD74

Column: 13195_2025_1694_MOESM1_ESM.xlsx-Table_S3-Unnamed_18; 13195_2025_1694_MOESM1_ESM.xlsx-Table_S5-Unnamed_32
Genes (156): TIGIT HLA-DPA1 CD4 NRXN1 HLA-E SLITRK5 ITGB1 PTPRM MPZ CD274 HLA-C HLA-DPB1 MADCAM1 OCLN CD40LG HLA-DRB5 NLGN1 NECTIN2 ITGB2 NCAM1 ITGAM CD58 NLGN4Y CDH4 CDH1 CLDN19 CLDN11 HLA-A SIGLEC1 PDCD1 SLITRK4 HLA-DQA2 HLA-DRA LRRC4C ITGA9 VTCN1 CD86 CLDN18 SELP HLA-DQB1 HLA-F CNTN1 NLGN2 ICOSLG CNTN2 SELL CLDN6 CD8B ICAM3 CD6 ICOS F11R HLA-DOB HLA-DMA NRXN2 SDC4 HLA-DRB1 ITGA4 NECTIN1 SLITRK3 HLA-DRB3 GLG1 CLDN24 PDCD1LG2 ALCAM SDC1 CD8B2 PECAM1 CTLA4 SPN CLDN22 SDC2 CD80 CLDN5 HLA-DOA NLGN4X CLDN2 PTPRD VSIR ITGA6 VCAM1 NFASC LRRC4B CLDN15 PTPRF SDC3 ITGA8 CD99L2 ESAM HLA-B PTPRS CDH3 CNTNAP2 NEO1 JAM3 CLDN3 CNTNAP1 NECTIN3 CD28 NCAM2 MAG PTPRC HLA-DRB4 SELPLG CLDN14 ITGAV CADM3 CD22 LRRC4 CLDN23 CD2 NEGR1 VCAN ITGB7 CLDN25 ICAM1 CLDN9 SLITRK1 ITGB8 CD34 CLDN8 SLITRK6 HLA-G CADM1 ICAM2 NRCAM CDH15 CDH2 CLDN16 CD8A CLDN17 CLDN20 CDH5 NLGN3 PVR MPZL1 CLDN34 NTNG2 CD40 CLDN10 CLDN7 CLDN1 HLA-DQA1 NRXN3 CD99 L1CAM CD276 ITGAL SELE JAM2 NTNG1 HLA-DMB CD226 IGSF11 SLITRK2 CLDN4

Column: 13195_2025_1694_MOESM1_ESM.xlsx-Table_S3-Unnamed_19; 13195_2025_1694_MOESM1_ESM.xlsx-Table_S4-Unnamed_14; 13195_2025_1694_MOESM1_ESM.xlsx-Table_S5-Unnamed_51
Genes (152): HLA-G FCAR TAP2 TUBA4A TUBB3 ITGAV ATP6V1F ATP6V0B ATP6AP1 ITGB3 ATP6V1E1 HLA-DMA SFTPA1 ATP6V0A1 FCGR2B COLEC12 CD36 NCF1 DYNC1LI1 FCGR2C TUBB ATP6V1C2 RAB5B ATP6V0E2 CALR RAB7A ITGB1 SEC22B HLA-DPB1 FCGR2A ITGB2 HLA-DOA ATP6V1C1 C1R ATP6V1B2 CLEC7A TUBAL3 HLA-B TLR2 DYNC1LI2 NOS1 HLA-DRB5 FCGR1A TUBB8 RAB7B PLA2R1 FCGR3B TUBB4B COLEC11 HLA-C ATP6V0C TUBA1A RAC1 HLA-DMB SEC61A2 TUBA1B MSR1 TAP1 TCIRG1 HGS NCF4 CD14 TLR4 PIK3C3 COMP DYNC1H1 CTSS HLA-DQA1 CYBA TUBA3E HLA-DRB4 CTSL MRC1 ATP6V0D1 ITGA5 ITGA2 IGH NCF2 MRC2 RILP DYNC1I1 CLEC4M RAB5A CYBB TUBA8 HLA-DOB LAMP1 THBS4 HLA-F ATP6V0E1 LAMP2 CANX M6PR HLA-DRB3 STX12 MPO TUBB2B THBS1 ATP6V1E2 HLA-E STX18 SCARB1 STX7 TUBB2A HLA-DRA EEA1 MARCO SFTPA2 FCGR3A ATP6V1G3 DYNC1I2 HLA-DPA1 TLR6 ATP6V0A2 TUBB1 ATP6V1G2 OLR1 SEC61G HLA-DRB1 ATP6V1D CORO1A ATP6V1H HLA-DQA2 THBS3 HLA-A ATP6V1A ITGAM DYNC2H1 ATP6V0A4 HLA-DQB1 SEC61B THBS2 SEC61A1 TUBA3C MBL2 SFTPD VAMP3 TFRC CD209 TUBA1C ATP6V1B1 ACTG1 ITGB5 C3 TUBB6 PIKFYVE RAB5C TUBB4A ATP6V1G1 TUBA3D ACTB ATP6V0D2
